Paper: PMC6894319
Source: Rummagene, which extracts columns of genes from supplementary tables. Genes are given as human symbols even where the study used another organism, and not in the table's order.

Column: 13287_2019_Article_1486.nxml--Gene_symbol
Caption: expression custom assay on RNA isolated from samples frozen after study termination on day **1**  List of genes included in NanoString CodesetACTA1ACTA2ACTN2ADRB1ADRB2ADRB3AGTR1ATP2A2BAXBCL2BCL2L1BCL2L2CACNA1CCASP3CASP8CASP9CASQ2CD34CD44CDK1CNTN2COL1A1COL3A1CTGFDDR2ENGGATA 4GJA1GJA5HCN1HCN2HCN3HCN4IRX4JUPKCNH2KCNQ1MESP1MYCMYH6MYH7MYL2MYL7NFATC1NKX2–5NPPANPPBPECAM1PLNPOSTNRYR2SLC8A1TGFB1TNNI1TNNI3TP53VIMWT1
Genes (56): JUP HCN4 HCN3 TNNI1 ADRB1 CDK1 TP53 CASP8 DDR2 ACTN2 CASQ2 MYL7 SLC8A1 GJA5 VIM CCN2 POSTN PECAM1 NFATC1 WT1 MESP1 IRX4 ACTA2 MYC BCL2 CD34 NPPB CASP3 RYR2 MYH7 CACNA1C COL3A1 HCN1 PLN KCNQ1 GJA1 ATP2A2 NPPA ADRB3 BCL2L2 ENG ACTA1 MYH6 TNNI3 TGFB1 BAX MYL2 CNTN2 ADRB2 KCNH2 BCL2L1 AGTR1 CASP9 HCN2 COL1A1 CD44
